Source: Rummagene, which extracts columns of genes from supplementary tables. Genes are given as human symbols even where the study used another organism, and not in the table's order.

Genes (13): ALOX5, CYP19A1, CYP1B1, CYP2D6, CYP4A11, CYP4Z1, PLA2G12A, PLA2G4C, PLA2G5, PLA2G6, PTGER3, PTGS1, PTGS2
Column: v1.xml-Table_2-CONTROL

Genes (9): AIF1, CD53, CX3CR1, FTL, ITGAM, ITGB2, KRAS, MKI67, PTPRC
Column: v1.xml-Table_3-Microglial_markers_-_Control

Paper: PMC3361581
